Source: Rummagene, which extracts columns of genes from supplementary tables. Genes are given as human symbols even where the study used another organism, and not in the table's order.

Genes (2353): A2M AAK1 ABCA1 ABCA6 ABCA9 ABCB1 ABCC1 ABCC5 ABCE1 ABCG1 ABHD12 ABHD17A ABHD17B ABHD2 ABHD3 ABI1 ABI2 ABL1 ABL2 ABRACL ACAA2 ACAP2 ACBD6 ACER3 ACP1 ACP5 ACSL3 ACSL5 ACTG1 ACTN2 ACVR1 ACYP2 ADA2 ADAM10 ADAM17 ADAM28 ADAM9 ADAMDEC1 ADAP2 ADCY3 ADCY7 ADH5 ADK ADM ADNP2 ADRB2 AFF1 AFF3 AFF4 AFG2A AGAP1 AGFG1 AGO2 AGO3 AGPAT4 AGPS AHCTF1 AHCYL1 AHI1 AHNAK AHR AHSA1 AIF1 AIMP1 AKAP13 AKAP9 AKIRIN1 AKIRIN2 AKR1A1 AKR1B1 ALCAM ALDH1A1 ALDH9A1 ALG13 ALG5 ALKBH7 ALOX5AP ALPK1 AMD1 AMPD3 ANAPC11 ANAPC16 ANGPTL4 ANKDD1A ANKH ANKIB1 ANKRD12 ANKRD17 ANKRD26 ANKRD28 ANKRD37 ANKRD42 ANKRD6 ANKS1A ANP32A ANP32B ANTXR1 ANTXR2 ANXA1 ANXA4 ANXA5 AP1B1 AP1G1 AP2A2 AP2B1 AP2M1 AP2S1 APBA1 APEX1 APLP2 APOC1 APOE APP APPL2 APRT ARAP2 ARB2A ARC ARF1 ARFGAP3 ARFGEF2 ARHGAP10 ARHGAP12 ARHGAP15 ARHGAP18 ARHGAP21 ARHGAP24 ARHGAP25 ARHGAP26 ARHGAP30 ARHGAP4 ARHGAP5 ARHGAP6 ARHGDIB ARHGEF12 ARID1B ARID4A ARIH1 ARL13B ARL15 ARL4C ARL6IP1 ARL6IP4 ARL6IP5 ARL8B ARLN ARMC2 ARMCX1 ARMH3 ARPC1B ARPC3 ARPC5 ARRDC3 ARSB ASAH1 ASAP1 ASH1L ASPH ASXL1 ATF3 ATF4 ATF5 ATF6 ATG2B ATG4B ATG4C ATG7 ATM ATOSA ATOX1 ATP11C ATP13A3 ATP1A1 ATP1B1 ATP1B3 ATP2A2 ATP2C1 ATP5F1C ATP5F1D ATP5IF1 ATP5MC1 ATP5MC2 ATP5MC3 ATP5ME ATP5MF ATP5MG ATP5MJ ATP5MK ATP5PB ATP5PD ATP5PF ATP5PO ATP6AP1 ATP6AP2 ATP6V0A1 ATP6V0B ATP6V0D1 ATP6V0E1 ATP6V1B2 ATP6V1F ATP6V1G1 ATP6V1H ATP8B4 ATP9B ATRN ATRX ATXN1 ATXN2 AUP1 AURKAIP1 AUTS2 AXL B2M B3GNT5 B4GALT1 BABAM2 BACH1 BAG1 BAG3 BAIAP2 BANF1 BAX BAZ1A BAZ2B BBLN BBS9 BCAP31 BCAR3 BCAS3 BCAT1 BCL2 BCLAF1 BET1L BEX4 BLNK BLOC1S1 BLOC1S6 BLTP3A BLTP3B BLVRA BLVRB BMP2 BMP2K BMPR2 BNC2 BPTF BRAF BRD2 BRI3 BSG BST2 BTBD9 BTG1 BTG2 BTK BTRC BUD23 BUD31 C12orf57 C19orf53 C1QA C1QB C1QC C1orf122 C1orf54 C2 C2CD5 C3AR1 C5AR1 C6orf62 C9orf78 CA13 CABLES1 CACUL1 CACYBP CALHM6 CALM1 CALM2 CALM3 CALR CALU CAMKMT CAMSAP2 CANX CAPG CAPZB CASP10 CAT CBLB CBX3 CCDC107 CCDC138 CCDC14 CCDC141 CCDC170 CCDC18 CCDC71L CCDC91 CCDC93 CCL13 CCL18 CCL2 CCL24 CCL3 CCL3L3 CCL4 CCL4L2 CCL8 CCNH CCNL1 CCNT2 CCNYL1 CCR1 CCSER1 CCT3 CCT4 CCT8 CD109 CD14 CD163 CD163L1 CD164 CD200R1 CD209 CD28 CD300A CD36 CD4 CD44 CD52 CD59 CD63 CD68 CD72 CD74 CD80 CD81 CD83 CD84 CD86 CD9 CDC14A CDC26 CDC42BPB CDC73 CDCP1 CDK19 CDKAL1 CDKN1A CDKN2AIP CDV3 CEBPB CEBPZ CELF1 CEMIP2 CENPC CEP83 CETP CFAP161 CFL1 CH25H CHCHD10 CHCHD2 CHD2 CHD7 CHD9 CHID1 CHKA CHLSN CHMP2A CHMP4A CHMP5 CHN2 CHORDC1 CHST11 CHST15 CHST7 CHSY1 CHSY3 CHURC1 CIAO2B CIB1 CIRBP CISD2 CITED2 CKLF CKS2 CLEC10A CLEC4E CLIC1 CLIC2 CLINT1 CLIP1 CLIP2 CLK1 CLMP CLN8 CLNS1A CLOCK CLTA CLTC CMIP CMKLR1 CMSS1 CMTM7 CNDP2 CNOT1 CNOT2 CNOT4 CNRIP1 CNTLN COLEC12 COLGALT1 COMMD10 COMMD6 COMT COPA COPE COPRS COPS9 COPZ1 CORO1B CORO1C COX14 COX17 COX20 COX4I1 COX5A COX5B COX6A1 COX6B1 COX6C COX7A2 COX7B COX7C COX8A COXFA4L3 CPEB3 CPEB4 CPED1 CPM CPNE8 CPVL CR1 CRADD CREB1 CREB5 CREBRF CREG1 CREM CRIM1 CRY1 CRY2 CRYL1 CSDE1 CSF1R CSGALNACT1 CSGALNACT2 CSNK1A1 CSPP1 CSRNP1 CST3 CSTB CTDNEP1 CTNNA1 CTNND1 CTR9 CTSA CTSB CTSC CTSD CTSH CTSL CTSS CTSZ CTTNBP2 CTTNBP2NL CUEDC1 CUL1 CUL3 CXCL1 CXCL12 CXCL16 CXCL2 CXCL3 CXCL8 CXCL9 CYB5D1 CYB5R4 CYBA CYBB CYCS CYFIP1 CYP20A1 CYP27A1 CYREN DAAM2 DAB2 DAD1 DAGLB DAPK1 DBI DBNL DCBLD2 DCSTAMP DCUN1D4 DDAH2 DDIT3 DDX17 DDX18 DDX21 DDX24 DDX27 DDX39A DDX39B DDX3X DDX3Y DDX46 DDX5 DEF8 DEK DENND1A DENND4C DENND5B DGLUCY DHRS9 DHX15 DHX35 DHX36 DHX9 DIAPH2 DIP2A DIP2B DIP2C DIPK2A DISC1 DISP1 DLGAP4 DMXL1 DMXL2 DNAAF9 DNAJA1 DNAJA4 DNAJB1 DNAJB11 DNAJB4 DNAJB6 DNAJC1 DNAJC13 DNAJC14 DNAJC15 DNAJC2 DNAJC5B DNASE1L3 DNASE2 DNM1 DNM1L DNMBP DNMT1 DNMT3A DNPH1 DNTTIP2 DOCK1 DOCK10 DOCK11 DOCK2 DOCK4 DOCK7 DOP1B DOT1L DPP7 DRAM1 DRAM2 DRAP1 DRC8 DSE DST DSTN DTNA DTNB DUSP1 DUSP2 DUSP23 DUSP5 DUSP6 DYNC1H1 DYNC1I2 DYNLRB1 DYNLT1 DYNLT3 DYRK1A E2F3 ECD ECPAS EDA EDF1 EEA1 EED EEF1G EEF2K EEPD1 EFR3A EGFL7 EGR1 EGR2 EGR3 EHBP1L1 EHMT1 EID1 EID3 EIF1AX EIF2AK1 EIF2B3 EIF2S2 EIF3D EIF3E EIF3G EIF3J EIF3K EIF4A1 EIF4A2 EIF4A3 EIF4E EIF4EBP1 EIF4G3 EIF4H EIF5 EIF5A ELF1 ELF2 ELL ELL2 ELMO1 ELOB ELOC EMB EML4 EMP1 EMP3 ENG ENO1 ENOSF1 ENPP2 ENSA ENTPD7 ENY2 EPAS1 EPB41L1 EPB41L2 EPB41L3 EPC2 EPHX1 EPN1 EPN2 EPS15 EPS8 ERH ERO1B ERP29 ESR1 ESYT2 ETF1 ETFB ETNK1 ETS2 ETV5 EVI5 EXD3 EXOC4 EXOC6 EXOC6B EXT1 EYA2 F13A1 FAAP20 FABP4 FABP5 FAM107B FAM110A FAM110B FAM133B FAM13A FAM168A FAM193A FAM20A FAM3C FAM50A FAM53C FAM91A1 FARP1 FAXDC2 FBP1 FBXL14 FBXL5 FBXO11 FBXO30 FBXW11 FBXW7 FCER1G FCGR1A FCGR2A FCGR2B FCGR3A FCGRT FCHO2 FCHSD2 FEM1B FEM1C FER FEZ2 FGD4 FGF13 FGFR1 FGL2 FHIT FILIP1L FIS1 FKBP4 FKBP5 FLI1 FMN1 FMNL2 FMNL3 FN3K FNDC3A FNIP2 FOLR2 FOSB FOSL1 FOXK2 FOXN3 FOXO1 FOXO3 FPR3 FRG1 FRMD4A FRMD4B FRS2 FRYL FTH1 FTL FUBP1 FUCA1 FUNDC2 FUOM FUS FYB1 G3BP1 GAA GAB1 GABARAP GABARAPL2 GABPB1 GADD45B GADD45G GAL3ST4 GALM GALNT1 GALNT2 GAPDH GAS2L3 GAS6 GAS7 GASK1B GATAD2A GATM GBE1 GBF1 GBP4 GCA GCHFR GCLC GCLM GCNA GEM GFOD1 GFPT1 GFRA2 GGTA1 GHITM GIPC1 GIPC2 GIT2 GLA GLIPR2 GLIS3 GLMP GLO1 GLRX GLRX3 GLRX5 GLS GLUD1 GLUL GM2A GNA13 GNAQ GNAS GNB1 GNB4 GNG12 GNPDA1 GOLGA4 GOLGB1 GOLIM4 GPATCH2 GPATCH2L GPNMB GPR137B GPR155 GPR183 GPR34 GPR42 GPRC5A GPX4 GRAMD1A GRAMD4 GRK2 GRN GSAP GSDMD GSN GSPT1 GSR GSTO1 GSTP1 GTF2A1 GTF2A2 GTF2B GTF3A GTF3C6 GTPBP4 GUSB GYPC GYS1 H2AJ H2AZ1 H2BC5 HACD2 HAGH HAPSTR1 HAS1 HBB HBEGF HCST HDAC9 HDGF HEATR5B HEBP1 HECTD1 HECTD2 HERC1 HERC4 HERC5 HERPUD1 HES1 HEXA HEXB HGF HHEX HIBCH HIF1A HIGD2A HINT1 HIPK1 HIPK3 HIVEP1 HIVEP2 HLA-A HLA-B HLA-DMA HLA-DMB HLA-DPA1 HLA-DPB1 HLA-DQA1 HLA-DRA HLA-DRB1 HLX HMGB1 HMGCS1 HMGN1 HMGN2 HMGN3 HMOX1 HNRNPA1 HNRNPA2B1 HNRNPAB HNRNPC HNRNPM HNRNPU HOMER1 HOMER3 HOOK2 HOOK3 HP1BP3 HPGDS HPS1 HRH1 HS2ST1 HS3ST1 HS3ST2 HSBP1 HSD3B7 HSP90AA1 HSP90AB1 HSP90B1 HSPA1A HSPA1B HSPA4 HSPA5 HSPA6 HSPA8 HSPA9 HSPB1 HSPD1 HSPE1 HSPE1-MOB4 HSPH1 HUWE1 ICAM1 ID2 IDH1 IDH2 IDH3G IDI1 IER2 IER3 IER3IP1 IER5 IER5L IFI16 IFI30 IFI44L IFI6 IFITM3 IFRD1 IFT88 IGF1 IGFBP4 IGFLR1 IGSF6 IL10 IL12RB2 IL13RA1 IL18 IL1A IL1RAP IL2RA IL4I1 IL4R IL6R IL6ST IL7R IMMP2L INO80 INPP1 INPPL1 INSIG1 INTS6 INVS IPMK IPO5 IPO7 IQCE IQCN IQGAP1 IQGAP2 IRAK2 IRS2 ISCU ISG15 ITFG1 ITFG2 ITGAM ITGAV ITGAX ITGB1 ITGB2 ITGB5 ITM2B ITPR2 ITPRIP ITPRIPL2 ITSN1 IVNS1ABP JAG1 JDP2 JMJD1C JPT1 JTB JUN JUNB JUND KANSL1L KAT2B KBTBD8 KCMF1 KCNJ5 KCNMA1 KCNMB4 KCTD12 KCTD3 KDELR1 KDM4B KDM6A KDM6B KHDRBS2 KHDRBS3 KIAA0232 KIAA1328 KIF13B KIF16B KIF1B KIFC3 KITLG KLF10 KLF12 KLF2 KLF3 KLF4 KLF6 KLF7 KLF9 KLHL15 KLHL18 KLHL21 KLHL24 KLHL6 KMO KMT2C KMT2E KPNA1 KPNA2 KPNA4 KRT10 KRTCAP2 KTN1 LACC1 LAIR1 LAMC1 LAMP1 LAMP2 LAMTOR1 LAMTOR2 LAMTOR3 LAMTOR5 LAP3 LAPTM5 LARGE1 LARP4 LARP4B LATS2 LCORL LDHA LDHB LDLRAD4 LGALS1 LGALS2 LGALS3 LGALS3BP LGALS9 LGMN LHFPL2 LHFPL6 LILRB4 LILRB5 LIN7C LIPA LITAF LMAN2 LMBR1 LMNA LMO4 LONRF3 LPAR6 LPCAT3 LPIN2 LPL LPP LRBA LRIF1 LRMDA LRP1 LRP12 LRPAP1 LRPPRC LRRC23 LRRC41 LRRC59 LRRC8C LSM3 LSM4 LSM5 LSM8 LSMEM1 LTC4S LUZP1 LY6E LY96 LYPLAL1 LYVE1 LYZ M6PR MACC1 MACF1 MAF MAF1 MAFB MAFF MAFG MAFK MAMDC2 MAML2 MAMLD1 MAN1A1 MAN1A2 MAN1C1 MAN2A1 MAN2B1 MANBA MAP2K2 MAP2K3 MAP2K5 MAP3K3 MAP4K3 MAP7 MAPK1 MAPK1IP1L MAPK6 MAPK8 MAPKAPK2 MAPRE2 MARCHF1 MARCHF6 MARCHF7 MARCKS MARCKSL1 MARK3 MAST2 MAT2A MB21D2 MBD5 MBNL1 MBOAT1 MCC MCF2L2 MCL1 MCM5 MCOLN1 MCTP1 MCTS1 MCU MCUB MDH1 ME1 MECP2 MED10 MED29 MEF2A MEF2C MERTK METAP1 METAP2 METRNL METTL15 MFHAS1 MFSD1 MFSD12 MFSD2A MGA MGAT1 MGAT4A MGAT5 MGMT MGST2 MGST3 MICOS10 MICOS13 MIDN MIOS MITF MKLN1 MKNK1 MKRN1 MLEC MLF1 MLF2 MLLT10 MMP12 MMP14 MMP19 MMP9 MOB1A MOB1B MOB3B MOB3C MON2 MORF4L2 MPC2 MPDU1 MPEG1 MPHOSPH8 MPP1 MPPED2 MRAS MRC1 MRPL11 MRPL18 MRPL20 MRPL41 MRPL51 MRPL52 MRPS18C MRPS21 MS4A4A MS4A4E MS4A6A MS4A7 MSH3 MSH6 MSN MSR1 MSRB2 MT-ATP6 MT-CO1 MT-CO2 MT-CO3 MT-CYB MT-ND1 MT-ND2 MT-ND3 MT-ND4 MT-ND4L MT-ND5 MT-ND6 MTHFD2L MTMR2 MTSS1 MVB12B MXD4 MYADM MYC MYDGF MYL12A MYL12B MYLIP MYO10 MYO1E MYO1F MYO5A MZT2B NAA15 NAA50 NAALADL2 NABP1 NAGK NAIP NAMPT NANS NARS2 NASP NAV2 NBDY NBEA NBN NCEH1 NCF4 NCKAP5 NCOA1 NCOA2 NCOA4 NDUFA1 NDUFA11 NDUFA12 NDUFA2 NDUFA3 NDUFA6 NDUFA7 NDUFAB1 NDUFAF3 NDUFAF8 NDUFB1 NDUFB10 NDUFB2 NDUFB3 NDUFB4 NDUFB5 NDUFB7 NDUFC1 NDUFC2 NDUFS5 NDUFS7 NDUFS8 NDUFV2 NEDD8 NEK10 NEK6 NENF NEU1 NFATC1 NFATC3 NFIA NFIC NFIL3 NFKB1 NFKBIA NFKBID NFKBIE NGLY1 NHSL1 NICOL1 NINJ1 NIPBL NIPSNAP2 NMT1 NOL10 NOL7 NOP10 NOP53 NOTCH2 NPAS3 NPC1 NPC2 NPHS1 NPL NPLOC4 NPM1 NQO2 NR1D2 NR1H3 NR3C1 NR3C2 NR4A1 NR4A2 NR4A3 NRARP NRIP1 NRIP3 NRP1 NRP2 NSMCE2 NSRP1 NT5C2 NTAN1 NUBP1 NUBPL NUCB1 NUCKS1 NUDC NUDT4 NUDT9 NUFIP2 NUP153 NUP188 NUP58 NUP98 NXF1 OAZ1 OAZ2 ODC1 OGFRL1 OGT OLFML2B OPA1 OPHN1 OPN3 OSBPL1A OSBPL3 OSGIN1 OST4 OSTC OTUD1 OTUD4 OTULINL P2RY13 P2RY14 P3H2 P4HA1 PA2G4 PACSIN2 PAFAH1B1 PALS1 PAM PANX1 PAPSS2 PARK7 PARP8 PAXBP1 PBDC1 PBRM1 PCBD1 PCBP3 PCCA PCF11 PCGF5 PCM1 PCNX4 PDAP1 PDCD6 PDE4D PDE4DIP PDE7B PDE8A PDGFA PDGFB PDGFC PDIA3 PDIA4 PDIA6 PDK4 PDPR PDS5B PDXK PEAK1 PEBP1 PELI1 PEPD PER1 PER2 PER3 PFDN2 PFN1 PGAP1 PGD PGLS PGRMC1 PHACTR1 PHACTR4 PHB2 PHC2 PHF20 PHKB PHLDA1 PHLDA2 PHLDB1 PHPT1 PHTF1 PHTF2 PHYH PIAS1 PIAS2 PICALM PID1 PIK3CA PIK3CG PIK3R1 PIKFYVE PITPNB PKN1 PLA2G15 PLA2G2D PLA2G4C PLA2G7 PLAA PLAAT3 PLAU PLAUR PLCL1 PLD3 PLEC PLEK PLEKHA1 PLEKHG2 PLEKHG5 PLEKHM2 PLEKHO1 PLEKHO2 PLIN2 PLPBP PLTP PLXDC2 PLXNA2 PLXND1 PMM2 PMP22 PMVK PNP PNPLA2 PNPLA8 PNRC2 POGZ POLA1 POLD4 POLG2 POLR1H POLR2A POLR2B POLR2F POLR2J POLR2K POLR2L POMP POR PPA1 PPARD PPARG PPDPF PPFIBP2 PPIB PPIG PPIL4 PPIP5K2 PPM1L PPP1CA PPP1CB PPP1CC PPP1R10 PPP1R12B PPP1R13B PPP1R14B PPP1R15A PPP1R15B PPP2R2A PPP2R2D PPP3CA PPP3R1 PPP6R3 PPT1 PPTC7 PRCP PRDM1 PRDX1 PRDX3 PRDX5 PRDX6 PRELID1 PRIM2 PRKCA PRKCG PRKCI PRKN PRMT1 PRMT2 PRMT9 PRNP PROS1 PRPF18 PRPF38B PRR5 PRRC2B PRXL2A PRXL2C PSAP PSD3 PSENEN PSMA1 PSMA4 PSMA5 PSMA6 PSMA7 PSMB1 PSMB10 PSMB2 PSMB6 PSMB8 PSMB9 PSMC2 PSMD1 PSMD12 PSMD14 PSMD7 PSMD8 PSMD9 PSME1 PSME2 PSME4 PSMF1 PSMG2 PSPC1 PTAFR PTER PTGER4 PTGES3 PTGR1 PTK2 PTPMT1 PTPN1 PTPN12 PTPRE PTPRM PTRHD1 PUM1 PURB PXDC1 PYCARD QKI QTMAN RAB10 RAB13 RAB1A RAB21 RAB22A RAB2A RAB31 RAB32 RAB3GAP1 RAB5A RAB5C RAB7A RAB7B RAB8A RAB8B RABEP1 RABGEF1 RAD51B RAF1 RALA RALBP1 RALY RAN RANBP1 RANBP2 RANBP9 RAP1B RAP2A RAP2B RAPGEF2 RAPH1 RARRES1 RASA2 RASAL2 RASGEF1B RASGRP3 RASSF8 RB1 RBBP6 RBCK1 RBM25 RBM39 RBM47 RBM6 RBMS1 RBMX RBPJ RBX1 RC3H1 RCAN1 RCHY1 RCOR1 RDH10 REEP5 RELL1 RELT REPS1 RER1 RERE RFX2 RFX3 RGCC RGL1 RGS1 RGS10 RGS19 RGS2 RHEB RHOA RHOB RHOBTB1 RHOBTB3 RHOU RIC8A RIC8B RIF1 RIPK1 RIPOR1 RIT1 RLF RLIM RNASE1 RNASE6 RNASEH2C RNASET2 RND3 RNF130 RNF145 RNF149 RNF150 RNF213 RNF216 RNF217 RNF7 RNGTT ROCK1 ROCK2 RPGR RPL10 RPL12 RPL13 RPL13A RPL15 RPL17 RPL19 RPL26 RPL27A RPL3 RPL30 RPL31 RPL36A RPL36AL RPL38 RPL7 RPLP0 RPLP1 RPS12 RPS15 RPS17 RPS18 RPS19 RPS19BP1 RPS20 RPS23 RPS25 RPS27A RPS27L RPS28 RPS4X RPS4Y1 RPS6KA2 RPS6KA3 RPSA RPSA2 RRBP1 RRP12 RTCB RTN1 RTN3 RTN4 RTRAF RUBCNL RUNDC3B RUNX1 RUVBL2 RYR1 S100A11 SACS SAMD4A SAMD4B SAMHD1 SAP130 SAP18 SARAF SASH1 SBF2 SCAF11 SCAF4 SCAF8 SCAMP2 SCAND1 SCAPER SCARB1 SCARB2 SCML1 SCML2 SCN9A SCP2 SCPEP1 SDC3 SDC4 SDCBP SDF2L1 SDHB SDHD SDS SDSL SEC11A SEC11C SEC14L1 SEC16A SEC24B SEC31A SEC61G SEL1L SELENOH SELENOK SELENOP SELENOW SEM1 SEMA4A SENP5 SENP6 SENP7 SEPTIN10 SEPTIN11 SERBP1 SERF2 SERINC5 SERPINB6 SERPING1 SERPINH1 SERTAD1 SERTAD2 SESN1 SESN3 SESTD1 SET SETD3 SETDB2 SF3B5 SF3B6 SFMBT1 SFMBT2 SFPQ SGK1 SGMS1 SGPL1 SH2B3 SH3BGRL SH3BGRL3 SH3BP5 SH3GLB1 SH3PXD2A SH3PXD2B SH3RF1 SHB SHLD2 SHMT1 SIGLEC1 SIGLEC12 SIK1 SIK2 SIK3 SIN3A SIPA1L1 SIPA1L2 SIRT1 SIVA1 SKAP2 SKI SKIC8 SKP1 SLAMF7 SLAMF8 SLBP SLC11A2 SLC12A2 SLC15A3 SLC16A1 SLC16A10 SLC16A3 SLC17A5 SLC18B1 SLC1A3 SLC20A1 SLC20A2 SLC25A13 SLC25A33 SLC25A44 SLC25A5 SLC27A4 SLC29A3 SLC2A13 SLC2A9 SLC30A1 SLC30A7 SLC31A1 SLC31A2 SLC35F5 SLC36A1 SLC37A2 SLC38A2 SLC38A6 SLC39A10 SLC39A12 SLC3A2 SLC40A1 SLC41A2 SLC43A3 SLC45A4 SLC46A3 SLC4A7 SLC5A3 SLC71A2 SLC7A8 SLC8A1 SLC9A9 SLCO2B1 SLF2 SLFN11 SLFN5 SLIRP SMAP2 SMARCA2 SMCO4 SMDT1 SMIM14 SMIM26 SMIM3 SMOX SMPDL3A SMS SMURF1 SMURF2 SMYD3 SNAP29 SNAPC1 SND1 SNF8 SNRPB SNRPB2 SNRPC SNRPD1 SNRPD2 SNRPD3 SNRPE SNRPF SNRPG SNU13 SNX10 SNX13 SNX2 SNX24 SNX25 SNX29 SNX3 SNX5 SNX6 SNX8 SNX9 SOAT1 SOCS3 SOCS6 SOD1 SOD2 SON SORCS2 SOS1 SOX5 SP4 SPAG7 SPAG9 SPART SPATS2L SPCS1 SPDYA SPI1 SPIDR SPIN1 SPINT2 SPIRE1 SPP1 SPPL3 SPRED1 SPRY2 SPTLC3 SQSTM1 SREBF1 SREK1 SRFBP1 SRGAP1 SRGAP2 SRGAP2B SRGAP2C SRGAP3 SRGN SRP14 SRP9 SRRM2 SRSF3 SRSF4 SRSF7 SSB SSBP1 SSBP2 SSNA1 SSR1 SSR2 SSR3 SSR4 ST18 ST3GAL1 ST3GAL6 ST6GAL1 ST6GALNAC3 STAB1 STAG1 STARD13 STAT1 STAU1 STAU2 STEAP1B STIP1 STK10 STK17A STK17B STK3 STK35 STMN1 STOM STOML2 STON2 STRN3 STX4 STX5 STX7 STX8 STXBP5 SUB1 SUCLG1 SUCLG2 SUFU SUMF1 SUMO1 SUMO2 SUPT16H SUPT3H SUPT5H SYNCRIP SYNGR2 SYNJ1 SYT1 TAF10 TANC2 TANGO2 TANK TASOR TASOR2 TAX1BP3 TBC1D12 TBC1D14 TBC1D22A TBC1D5 TBC1D9 TBCA TBCB TBCD TBL1XR1 TBXAS1 TCEA1 TCEAL9 TCERG1 TCF12 TCF4 TCOF1 TCP1 TDRD10 TEC TECR TENT4A TENT5A TESK2 TET2 TEX14 TFAP2C TFCP2 TFEB TFRC TGFA TGFB1 TGFB2 TGFBI TGFBR1 TGIF1 TGM2 TGOLN2 THAP2 THAP4 THBD THOC7 THRB TIAM1 TIMM13 TIMM8B TIMP2 TIPARP TIPRL TLE4 TLE5 TLNRD1 TLR1 TLR2 TLR4 TLR5 TLR7 TM4SF19 TM9SF3 TMA7 TMBIM1 TMBIM6 TMC6 TMCC1 TMED10 TMED5 TMED9 TMEM106A TMEM117 TMEM135 TMEM147 TMEM14C TMEM165 TMEM176A TMEM176B TMEM192 TMEM208 TMEM220 TMEM230 TMEM256 TMEM258 TMEM26 TMEM273 TMEM37 TMEM50A TMEM51 TMEM59 TMEM63B TMEM65 TMEM70 TMEM94 TMSB10 TMSB4X TMT1A TNF TNFAIP3 TNFRSF10D TNFRSF14 TNFRSF21 TNFRSF25 TNFRSF9 TNFSF13B TNFSF15 TNRC18 TNRC6A TNS1 TNS3 TOB2 TOMM5 TOMM6 TOMM7 TOP1 TOR1AIP1 TPCN1 TPI1 TPM4 TPMT TPP1 TPP2 TPR TPRKB TPST2 TPT1 TRA2B TRAF1 TRAK1 TRAPPC1 TRAPPC2L TRAPPC9 TREM2 TRIB1 TRIM14 TRIM28 TRIM37 TRIO TRIP12 TRMT1 TRMT112 TRPM2 TSC22D1 TSC22D2 TSC22D3 TSHZ3 TSLIG1 TSPAN3 TSPAN4 TSPYL1 TSPYL2 TTC28 TTC3 TTC7B TTLL5 TTN TTYH3 TUBA1A TUBA1C TUBB TUBB4B TUBB6 TULP2 TUT7 TWF2 TXK TXN2 TXNDC16 TXNDC17 TXNIP TXNL4A TXNRD1 TYMP TYROBP U2AF1 UAP1 UBA2 UBAP1 UBASH3B UBB UBC UBD UBE2D1 UBE2D3 UBE2E1 UBE2E2 UBE2E3 UBE2G1 UBE2L3 UBE2M UBE2N UBE2Q1 UBE2R2 UBE3A UBL3 UBL5 UBR1 UBR2 UBR3 UBR4 UBR5 UBXN1 UCP2 UFL1 UFM1 UGCG UGP2 ULK4 UNC13B UNC5C UNC93B1 UQCC5 UQCR10 UQCR11 UQCRB UQCRFS1 UQCRH UQCRQ URI1 USF2 USP12 USP14 USP15 USP32 USP34 USP36 USP37 USP7 USP9X USP9Y UST UTRN UVRAG UXT VAMP8 VAPA VCP VDAC1 VDAC2 VDAC3 VIM VMO1 VMP1 VNN1 VPS13B VPS28 VPS29 VPS8 VSIG4 VTI1B WAPL WASHC2A WASHC4 WASL WDFY2 WDFY3 WDPCP WDR26 WDR36 WDR37 WDR43 WDR45B WDR47 WDR55 WDR7 WDR70 WDR74 WDR83OS WDR91 WHRN WLS WNT2B WSB1 WWC2 WWOX WWP1 XPO4 XPR1 YBX1 YBX3 YES1 YIPF6 YLPM1 YPEL5 YTHDC2 YTHDF3 YWHAE YWHAG YWHAH YWHAZ ZBTB1 ZBTB2 ZBTB20 ZBTB43 ZC3H12C ZC3HAV1 ZCCHC14 ZCCHC2 ZDHHC14 ZEB2 ZFAND2A ZFAND3 ZFAND5 ZFC3H1 ZFHX3 ZFP36 ZFP36L1 ZFP36L2 ZFYVE16 ZFYVE28 ZHX2 ZMAT1 ZMAT2 ZMYM2 ZMYND11 ZNF106 ZNF124 ZNF141 ZNF207 ZNF267 ZNF274 ZNF331 ZNF33A ZNF407 ZNF410 ZNF438 ZNF487 ZNF516 ZNF532 ZNF609 ZNF618 ZNF644 ZNF655 ZNF704 ZNF706 ZNF800 ZNFX1 ZNHIT1 ZSWIM6 ZZEF1
Column: CAS-117-2967-s001.xlsx-Table_S6-Unnamed_2

Paper: PMC13458098 (part 4 of 4)
